Paper: PMC12578376
Gene lists read by software from the paper's tables and supplementary files (Rummagene). Names were converted to human gene symbols, whatever the organism studied; row order is not kept.

Column: jci-135-196347-s052.xlsx-Data_S2-gene
Genes (35): BTG2, CCL4, CCL5, CD69, CITED2, CXCR4, DDIT4, DDX18, DNAJB1, DUSP1, EIF4A2, FOS, FOSB, GADD45B, H2AX, H3-3B, HEXIM1, ID2, IER2, IFNG, JUN, JUNB, NR4A2, RGS1, RPL10, RPL11, RPL13, RPS19, SRSF3, SRSF7, TNF, TUBA4A, TUBB4B, ZFP36, ZFP36L2

Column: jci-135-196347-s052.xlsx-Data_S3-gene
Genes (197): ADAR, APOL6, ARID5B, ARL4A, AUTS2, B2M, BANK1, BATF2, BPGM, BST2, BTG1, C1R, C1S, CASP1, CASP3, CASP4, CASP7, CASP8, CCL2, CCL5, CCL7, CD274, CD38, CD40, CD69, CD74, CD86, CDKN1A, CFB, CFH, CIITA, CMKLR1, CMPK2, CMTR1, CSF2RB, CXCL10, CXCL11, CXCL9, DDX60, DHX58, EIF2AK2, EIF4E3, EPSTI1, FAS, FCGR1A, FGL2, FPR1, GBP4, GBP6, GCH1, GPR18, GZMA, HELZ2, HERC6, HIF1A, HLA-A, HLA-B, HLA-DMA, HLA-DQA1, HLA-DRB1, HLA-G, ICAM1, IDO1, IFI27, IFI30, IFI35, IFI44, IFI44L, IFIH1, IFIT1, IFIT2, IFIT3, IFITM2, IFITM3, IFNAR2, IL10RA, IL15, IL15RA, IL18BP, IL2RB, IL4R, IL6, IL7, IRF1, IRF2, IRF4, IRF5, IRF7, IRF8, IRF9, ISG15, ISG20, ISOC1, ITGB7, JAK2, KLRK1, LAP3, LATS2, LCP2, LGALS3BP, LY6E, LYSMD2, MT2A, MTHFD2, MVP, MX1, MX2, MYD88, NAMPT, NCOA3, NFKB1, NFKBIA, NLRC5, NMI, NOD1, NUP93, OAS2, OAS3, OASL, OGFR, P2RY14, PARP12, PARP14, PDE4B, PELI1, PFKP, PIM1, PLA2G4A, PLSCR1, PML, PNP, PNPT1, PSMA3, PSMB10, PSMB2, PSMB8, PSMB9, PSME1, PSME2, PTGS2, PTPN1, PTPN2, PTPN6, RAPGEF6, RBCK1, RIGI, RIPK1, RIPK2, RNF213, RNF31, RSAD2, RTP4, SAMD9L, SAMHD1, SECTM1, SELP, SERPING1, SLAMF7, SLC25A28, SOCS1, SOCS3, SOD2, SP110, SPPL2A, SRI, SSPN, ST3GAL5, ST8SIA4, STAT1, STAT2, STAT3, STAT4, TAP1, TAPBP, TDRD7, TMT1B, TNFAIP2, TNFAIP3, TNFAIP6, TNFSF10, TOR1B, TRAFD1, TRIM14, TRIM21, TRIM25, TRIM26, TXNIP, UBE2L6, UPP1, USP18, VAMP5, VAMP8, VCAM1, XAF1, XCL1, ZBP1, ZNFX1
